Source: Rummagene, which extracts columns of genes from supplementary tables. Genes are given as human symbols even where the study used another organism, and not in the table's order.

Genes (573): COQ2, STIM1, POR, WFS1, JAG1, ATP6V1B1, MALT1, COL7A1, C6, RFX5, COL4A1, IL18BP, CLN3, ACE, SEMA3C, ABCA3, NPR2, KANK1, TSC1, LIG1, AKT2, CYP24A1, SKIC2, IGLL1, TRAF3IP2, CHEK2, EFL1, IFNAR1, DNAAF5, ROGDI, FREM1, IL2RG, RECQL4, UMOD, RNASEH2B, TSFM, NUP133, LIPA, IGF1, TMEM237, PLCG2, FGA, RAI1, SAMHD1, RAG2, POLR3A, PAX1, IQCB1, EMC1, USB1, TREX1, STAT1, XIAP, MVK, NPHP3, PLXNA1, IGF1R, NOD2, COL18A1, ZAP70, BTK, FGFR3, TMC8, DYRK1B, TGFBR2, CARD14, ALDH5A1, INPP5E, TMEM67, DSG1, KCNJ1, ZBTB24, IHH, PSTPIP1, COPA, RIGI, NEXMIF, RFX6, BACH2, IL17RA, SH3BP2, CHD1L, UNC45A, CR2, SI, RTEL1, TAPBP, WT1, SIAE, LAMC1, FOXP1, ITGB2, ATM, BICC1, OPLAH, SLC52A1, TBX6, PRKCSH, TRPC6, ANKS6, TTC21B, DICER1, CEP83, C7, IFT27, GUCY2C, ATP6V0A4, SLC29A3, SON, DGKE, GPAA1, RFXANK, PMM2, TAOK2, PCSK1, CARD9, TNFRSF1A, PIGQ, FASLG, SGSH, C5, PREPL, SDHA, GFPT1, TNFRSF13B, CASP10, TRPM6, LRRC8A, IFT172, FPR1, PSMB9, MSH2, TPM3, FARS2, SALL4, ADAR, KCNJ10, DNAJC21, NUP107, APOE, TMPRSS15, SRP72, DCLRE1C, SCN4A, LAMB2, LPIN2, SURF1, CASR, VPS45, ANLN, JAK3, CARMIL2, CLN8, PTCH2, CRB2, AGXT, ADA, CFB, CSF2RB, NF1, SEMA3E, SIM1, COL4A4, SDHB, POLD1, GSN, UNG, XPO5, KCNQ5, IRF2BP2, PRRT2, HPS4, PLCB1, CSNK2A1, SLC34A3, ITGA3, HNF4A, NFAT5, ICOS, AK2, DHTKD1, MSH6, MOCS1, SLC4A1, RBCK1, AICDA, LAT, ALMS1, PCNT, WWOX, NPHS2, CEP290, CEBPE, ENPP1, MTHFD1, CIITA, MNX1, COL4A5, ALG8, DBR1, IFT140, IFNGR2, LRBA, SLC12A3, STING1, EPG5, TPP1, POMP, CCBE1, ABCB4, FANCI, SFTPA2, ALPL, CTC1, ODAD2, DNASE1L3, MUC1, SEC63, FAM20A, CUL7, NEIL1, TOP2B, PIK3CD, DNAH9, IFT122, COQ8B, POT1, FASN, DMD, VDR, TMEM138, NTRK2, CHD7, ITGB4, CFHR5, NCF4, DOCK8, CDKN1B, C8A, COL6A3, IKBKB, ICOSLG, SGPL1, TLR3, GBA1, MYO1E, SOX17, HNF1A, LRP2, KANK4, CFTR, UNC13D, WRN, SLC12A5, CACNA1B, EP300, CBL, NEK8, STX11, MKS1, IL12RB2, NCKAP1L, DOCK7, IL23R, AHI1, SERPINA1, CEP104, WDR35, FREM2, WRAP53, CPLANE1, ARHGEF1, PMP22, MBD5, CLCN1, NLRP12, MPLKIP, CARD11, SLC34A2, DTNBP1, NOTCH2, RNASEH2A, GRIN2A, TCTN2, ALG6, MLH1, SERPINF1, POLD2, PCLO, CDH1, PRKAG3, MAGI2, UNC93B1, HSPG2, ADCY10, NPC1, COL4A3, MYH9, HPS1, SCARB2, TGFB1, INF2, CUBN, ATP7B, TCF3, WAS, SLC34A1, GLIS2, MAPKBP1, VPS13B, PDSS2, IRF8, JAK1, CLCN4, TONSL, TNFAIP3, RBFOX1, NTHL1, BAZ1B, IFIH1, CNTN2, IL6ST, FANCA, ADA2, STX3, SMARCAL1, CLDN16, CSF2RA, TSC2, ISG15, SLC9A3, FN1, CD79A, SLC10A2, SHOX, GATA3, VHL, MEFV, TPP2, BBS5, NFE2L2, ACAN, MAGT1, UNC80, DUOX2, TNFRSF6B, AMT, NCF2, REST, CLCNKA, CD79B, GLIS3, RUNX2, BCL11B, LRP5, GCK, IL36RN, CD46, HPS6, RMND1, EHHADH, PRKAG2, ANKZF1, COQ6, DYNC2H1, RET, CEP164, MOGS, CFI, MCM4, ERCC6L2, SLX4, CLDN19, SMARCA4, TBC1D8B, PSMG2, APOL1, NUP205, TRNT1, KMT2D, TMC6, BMPR1A, LYST, SLC46A1, FLNB, TMEM231, DOCK2, DNASE1, CD55, STAT4, IFNAR2, LCT, DGAT1, INS, FAT1, YWHAG, PIK3R1, ALG1, NPHP4, OSTM1, NEUROD1, TNXB, TUB, CFH, AP3D1, MSN, CDKL5, DEFA4, CLCN7, SLC6A1, EMP2, CACNA1H, PLCE1, SLC5A1, CYBB, TINF2, NFKB1, ITPR1, FBP1, TYK2, ERCC2, HNF1B, FERMT3, CLCN5, ELANE, AIRE, NBAS, EGF, FAN1, SLC6A19, SPINK5, ITK, RFXAP, SLC22A12, WDR1, CSPP1, SCNN1B, NPHS1, OBSL1, RAG1, ARPC1B, EXT1, EIF2AK3, ITGAM, PTPRO, CXCR2, SP110, PGM3, IL21R, CYP2R1, MAGEL2, CCDC8, SLC2A9, AVPR2, EGFR, ACSF3, C3, PYGL, HOGA1, ACTN4, GRIA3, PRF1, NLRC4, SAMD9L, BBS1, DNMT3B, TIMM50, RIPK1, TERT, SLC12A1, ANKFY1, BLK, CDKN2B, AMN, TTC7A, TFRC, POLG, NAF1, PARN, PRKDC, ZCCHC8, LIG4, NHP2, ERBIN, ABCC8, PNKP, TCIRG1, HOXB13, PSMB8, BLM, PODXL, IL17RC, BLNK, GABRA1, LAMA5, IL10RA, UBA1, ZBTB20, MOCOS, PTPRC, CTLA4, CDCA7, PKD2, NHERF1, FCHO1, NLRP3, SLC7A7, GPHN, DIS3L2, PSMA3, PTCH1, SLC37A4, SLC26A1, GLA, PRDM8, CD27, FAT4, CLPB, STAT5B, LHX4, MRTFA, RPGRIP1L, PEX5, UPK3A, KCNJ11, POLE, RFT1, STAT3, SLC35C1, TNFRSF11A, G6PC3, LPL, FERMT1, MKKS, FAS, HPS3, DNASE2, GAA, OCRL, TANGO2, AP3B1, KANK2, AARS1, DYSF, IL10RB, SLC3A1, AFF4, IL10, PKD1, RPS19, PEX6, ADAMTS10, PKHD1, GRHPR, TICAM1, DMXL2, C1S, FOXP3, HFE, NR3C2, CD247, DNAI2, NPHP1, CACNA1D, KIDINS220, G6PD, DIAPH1, XDH, SLC7A9, NLRP1, SDCCAG8, TGFBR1, TRAF3
Column: 12967_2023_4183_MOESM1_ESM.xlsx-ptdata_6-Gene_of_Interest; 12967_2023_4183_MOESM4_ESM.xlsx-ptdata_6-Gene_of_Interest

Paper: PMC10288779
